Paper: PMC3624096
Gene lists read by software from the paper's tables and supplementary files (Rummagene). Names were converted to human gene symbols, whatever the organism studied; row order is not kept.

Column: v1.xml-Table_1-Gene_symbol
Genes (80): ABHD2 ANGPTL4 AOC2 ARHGAP26 ATP1A3 ATP7B BIK BIRC3 CREB3L1 CRIP2 CTSK CYP39A1 EDA ENTPD3 EPB41L1 FANCF FRY GDF15 GDPD5 GNAZ GPRC5B H4C8 HAND1 HLA-DMA HLA-DPB1 HMGCS1 HMOX1 IL11RA IL1A IL21R INSL4 ITGA7 JAKMIP2 KCNN3 KDM7A MAN1C1 MAP3K13 MGAT4A NCALD NPL NR4A1 NR4A3 PAQR5 PBX1 PCBP3 PCDH1 PPP1R12B PRSS16 PTGFR PTGS2 RGS16 RGS4 RNASE1 RND1 RNFT2 RUNX1 SIRT4 SLC4A4 SLC6A8 SNPH SORL1 STARD5 STAT2 STON1 SUSD4 TAF12 TBC1D8B TENT5C TFEB TLR5 TMEM120B TMOD1 TTLL1 USP20 WDR25 WHRN ZER1 ZMIZ2 ZNF280A ZNF571

Column: v1.xml-Table_2-Gene_symbol
Genes (42): ADGRG2 ASPSCR1 ATN1 BDH1 CASP4 CCNF CDT1 CLN6 COLGALT2 DEF6 DNAJC22 DSC2 EPCAM FARS2 JRK KAT6B KLF2 KLHL4 MALL MKI67 NAV3 NEIL3 NFKB1 NT5C NUCKS1 PCIF1 PDLIM2 PLAU PRR7 RAC3 RCBTB2 SERPINF1 SGSM2 SIVA1 SKP2 SLC35C1 SMAD3 TAF9B TLR3 TRIM14 USP5 ZNF532
